Paper: PMC5597975
Source: Rummagene, which extracts columns of genes from supplementary tables. Genes are given as human symbols even where the study used another organism, and not in the table's order.

Column: ec-6-510.nxml--Peptide_Protein_target
Caption: against GAPDH. The brands and the concentration of the primary antibodies are described in **Table 2**  Primary antibodies listTSHBTSHANISTPOTSHRTGPAX8NKX2.1GAPDH
Genes (9): TSHB TG GAPDH SLC5A5 NKX2-1 TSHR TPO CGA PAX8
